Paper: PMC9198480
Source: Rummagene, which extracts columns of genes from supplementary tables. Genes are given as human symbols even where the study used another organism, and not in the table's order.

Column: DataSheet1.docx-2-antigen
Caption: Click here for additional data file
Genes (6): CD19 CD33 CD34 CD38 PTPRC THY1
